Paper: PMC12414275
Source: Rummagene, which extracts columns of genes from supplementary tables. Genes are given as human symbols even where the study used another organism, and not in the table's order.

Column: main.nxml-Table_2-Target_gene
Genes (10): LGR5 JAM2 SI PCNA LYZ MT-CO2 MUC2 BCL2 CHGA METTL14
